Gene lists read by software from the paper's tables and supplementary files (Rummagene). Names were converted to human gene symbols, whatever the organism studied; row order is not kept.

Genes (99): ABCB1 ABCG2 ADM ADRA1B AK3 ALDOA ALDOC BHLHE40 BHLHE41 BNIP3 BNIP3L CA12 CA9 CAD CCN2 CCNG2 CD99 CDKN1A CITED2 COL5A1 CP CTSD CXCL12 CXCR4 CYP2S1 DDIT4 EDN1 EGLN1 EGLN3 ENG ENO1 EPO ERO1A ETS1 FAM162A FECH FN1 FURIN GADD45B GAPDH GPI GPX3 HILPDA HK1 HK2 HMOX1 HSP90B1 ID2 IGF2 IGFBP1 IGFBP2 IGFBP3 ITGB2 KDM3A KRT14 KRT18 KRT19 LDHA LEP LOX LRP1 MCL1 MET MMP14 MMP2 MXI1 NAMPT NOS2 NOS3 NPM1 NR4A1 NRN1 NT5E P4HA1 P4HA2 P4HTM PDGFA PDK1 PFKFB3 PFKL PGK1 PKM PLAUR PMAIP1 PPP5C PROK1 SERPINE1 SLC2A1 STC2 TERT TF TFF3 TFRC TGFA TGFB3 TGM2 TPI1 VEGFA VIM
Column: 1748-717X-6-35-S1.XLS-final_HNO_Hif-targets_validated-GeneName
Caption: a hypoxia chamber and with the GOX/CAT system the expression of known and validated HIF-**1**  Additional file 1Gene expression of known and validated HIF-1 target genes. Gene expression in HNO97 cells under normoxic and hypoxic (2% O2) conditions using both a hypoxia chamber and the enzymatic GOX/CAT system. Mean values and standard deviation vs. reference normoxia t = 0 RNA  Click here for file

Paper: PMC3080288
